Gene lists read by software from the paper's tables and supplementary files (Rummagene). Names were converted to human gene symbols, whatever the organism studied; row order is not kept.

Genes (12): TJAP1 IL1B IFNG H6PD IL12B IFNB1 IL4 IL10 MUC6 CLDN1 IL6 ACTB
Column: jvetres-68-3-jvetres-2024-0053.nxml-Table_1-Gene

Paper: PMC11418378
